Source: Rummagene, which extracts columns of genes from supplementary tables. Genes are given as human symbols even where the study used another organism, and not in the table's order.

Genes (60): TNFRSF4, LAG3, KIR2DS4, TNFRSF18, CD276, TNFSF9, KIR2DL4, HLA-G, CD160, CD274, CD28, CD40LG, CD80, HLA-A, HLA-C, CD226, CD209, CTLA4, BTN3A1, CD40, BTNL9, HLA-DPA1, CD27, HLA-F, HLA-DOB, TIGIT, CD96, HLA-DRB1, HLA-DOA, IDO1, HLA-DPB1, CD70, HAVCR2, HLA-DQB1, ICOS, CD86, TNFRSF14, BTN2A2, HLA-DMA, PDCD1LG2, HLA-DRB5, PVR, TNFRSF9, CEACAM1, PDCD1, HLA-DMB, TNFSF4, TNFSF14, LGALS9, KIR3DL3, KIR3DL1, HLA-DRA, HLA-B, ICOSLG, KIR3DL2, HLA-E, KIR2DL1, BTLA, HLA-DQA1, KIR2DL3
Column: mmc1.docx-0-Immune_checkpoint_genes

Paper: PMC11261772
